Gene lists read by software from the paper's tables and supplementary files (Rummagene). Names were converted to human gene symbols, whatever the organism studied; row order is not kept.

Genes (16): CACNG1, PRKCA, CACNG5, C17orf58, APOH, CACNG4, HELZ, AMZ2, SLC16A6, KPNA2, ARSG, PSMD12, CEP112, NOL11, BPTF, PITPNC1
Column: 7803136.f1.docx-0-Gene
Caption: Supplementary Table I: The description and the physiological role of the genes included in the 17q24.1q24.2 deleted region are presented with the OMIM reference. The impact of their dysregulation is detailed when described in animal models and in human species

Paper: PMC5390532
